Paper: PMC12788744
Source: Rummagene, which extracts columns of genes from supplementary tables. Genes are given as human symbols even where the study used another organism, and not in the table's order.

Column: JDRS-2361-Supplement_Table_3.pdf-4-IL-10
Genes (20): IL2, VEGFA, CXCL9, IL4, MIF, IL7, CCL7, IL9, IL1RN, CCL5, CSF1, IL10, CCL2, IL18, TNFSF10, IL13, CSF3, CXCL1, CCL27, HGF

Column: JDRS-2361-Supplement_Table_3.pdf-12-MIP1b
Genes (19): IL10, IL4, IL17A, TNFSF10, CCL5, IL2, CXCL1, IL18, CCL27, IL6, MIF, CSF3, CCL2, KITLG, HGF, IL7, IL1RN, CXCL9, IL13

Column: JDRS-2361-Supplement_Table_3.pdf-13-IL-12p70
Genes (19): IL7, IL9, IL1RN, IL10, CCL2, IL4, CCL27, CCL7, IL18, CXCL9, MIF, CXCL1, HGF, KITLG, CCL5, IL2, CSF1, TNFSF10, VEGFA

Column: JDRS-2361-Supplement_Table_3.pdf-16-IL-6
Genes (19): IL9, IL2, IL7, IL17A, IL13, CCL2, VEGFA, IL4, TNFSF10, IL18, IL5, IL1RN, KITLG, CCL5, CSF3, CXCL1, CSF1, CXCL9, MIF

Column: JDRS-2361-Supplement_Table_3.pdf-21-CCL27; JDRS-2361-Supplement_Table_3.pdf-38-HGF
Genes (19): IL7, CSF3, HGF, CCL5, IL2, IL13, CCL2, VEGFA, MIF, CCL27, IL18, IL4, CCL7, IL10, IL9, CXCL1, IL1RN, CXCL9, TNFSF10

Column: JDRS-2361-Supplement_Table_3.pdf-27-SCGFb
Genes (17): IL2, MIF, IL13, IL17A, CSF3, IL9, TNFSF10, IL7, IL6, CCL2, IL1RN, CSF1, VEGFA, IL4, IL18, CXCL1, CXCL9

Column: JDRS-2361-Supplement_Table_3.pdf-29-IL-12p70
Genes (17): MIF, IL6, TNFSF10, IL10, CXCL1, IL17A, CCL27, IL18, CCL5, CCL2, IL4, IL7, HGF, KITLG, IL13, CXCL9, CSF3

Column: JDRS-2361-Supplement_Table_3.pdf-30-IL-2
Genes (18): IL2, MIF, IL18, CXCL1, IL9, KITLG, VEGFA, IL1RN, CCL7, HGF, CSF1, CCL5, TNFSF10, CXCL9, IL4, IL7, CCL27, IL10

Column: JDRS-2361-Supplement_Table_3.pdf-33-MIP1b
Genes (19): CSF3, CXCL1, TNFSF10, MIF, IL2, CXCL9, IL18, IL9, VEGFA, IL6, CCL2, IL5, IL13, IL7, IL17A, IL4, CSF1, KITLG, CCL5

Column: JDRS-2361-Supplement_Table_3.pdf-40-IL-2
Genes (19): CCL5, TNFSF10, IL10, KITLG, IL17A, IL4, IL5, CXCL9, IL6, CSF1, CCL7, CCL27, IL13, IL18, IL9, CCL2, VEGFA, CSF3, HGF

Column: JDRS-2361-Supplement_Table_3.pdf-43-TNFa
Genes (18): IL1RN, IL17A, CSF1, CCL7, IL18, TNFSF10, KITLG, MIF, CXCL9, VEGFA, IL2, CCL27, IL10, CSF3, CXCL1, CCL2, HGF, CCL5

Column: JDRS-2361-Supplement_Table_3.pdf-46-IL-7
Genes (16): IL10, CXCL1, MIF, CXCL9, IL17A, IL4, IL18, KITLG, TNFSF10, IL6, CSF3, IL7, HGF, CCL27, CCL5, CCL2

Column: JDRS-2361-Supplement_Table_3.pdf-47-IL-18
Genes (18): CCL27, MIF, IL9, CSF1, TNFSF10, IL1RN, VEGFA, IL18, IL13, CCL5, HGF, IL10, IL4, IL7, CCL7, KITLG, CXCL9, IL2

Column: JDRS-2361-Supplement_Table_3.pdf-50-MIP1b
Genes (20): IL9, CCL2, TNFSF10, MIF, CXCL9, IL5, IL4, KITLG, CCL5, CCL27, CSF3, CSF1, IL13, IL2, IL18, CXCL1, IL6, IL7, IL17A, VEGFA

Column: JDRS-2361-Supplement_Table_9.pdf-0-Exposure
Genes (7): IL7, CCL27, IL17A, IL4, IL13, CSF1, IL5

Column: JDRS-2361-Supplement_Table_9.pdf-1-IL-9
Genes (9): CXCL9, KITLG, VEGFA, IL9, HGF, CCL5, IL18, CSF3, IL6

Column: JDRS-2361-Supplement_Table_9.pdf-2-TNFa
Genes (8): CCL7, IL2, CCL2, IL1RN, MIF, TNFSF10, IL10, CXCL1

Column: JDRS-2361-Supplement_Table_10.pdf-0-Unnamed_0
Genes (24): IL6, IL1RN, CXCL1, IL13, CCL7, IL5, MIF, CSF1, IL10, IL4, CCL27, KITLG, IL9, CSF3, IL17A, VEGFA, IL2, TNFSF10, CCL2, IL18, HGF, CXCL9, IL7, CCL5
